Paper: PMC11536659
Gene lists read by software from the paper's tables and supplementary files (Rummagene). Names were converted to human gene symbols, whatever the organism studied; row order is not kept.

Column: TMDN_A_2422979_SM7494.docx-0-Gene
Genes (13): MT-ATP6, MT-ATP8, MT-CO1, MT-CO2, MT-CO3, MT-CYB, MT-ND1, MT-ND2, MT-ND3, MT-ND4, MT-ND4L, MT-ND5, MT-ND6
